Paper: PMC6122467
Source: Rummagene, which extracts columns of genes from supplementary tables. Genes are given as human symbols even where the study used another organism, and not in the table's order.

Column: etm-16-03-2534.nxml--Gene_Symbol
Caption: GSE9128, and were finally identified as potential candidate blood indicators for doxorubicin-induced heart failure (**Table II**)  Expression of CVD-related genes in GSE40447 and GSE9128 datasetsGene symbolCD163CD28SLC25A20ANPEPTLR5CD40
Genes (42): CD163 OLR1 SLC22A16 PEX6 SPRY1 CTNS GEN1 HDC ARHGAP5 XRCC1 MPO CD28 GATA2 SASS6 NEFL BGLAP EBF1 F5 TLR5 CELSR2 PPP3R1 ABCB1 CD79A CD40 GABPA IGFBP4 CHML PAWR ANPEP IL3RA KLRB1 SLC25A20 PTGDS GAA SCN3A MACROD2 CDKN2D UNC13D CD83 TBXAS1 IDUA AKT1

Column: etm-16-03-2534.nxml--Unnamed_0
Genes (6): TLR5 ANPEP CD40 CD163 SLC25A20 CD28
